Gene lists read by software from the paper's tables and supplementary files (Rummagene). Names were converted to human gene symbols, whatever the organism studied; row order is not kept.

Genes (13): C2CD4B, CAV1, CCN1, CCN2, CD24, CD44, CDH5, CLDN1, EGFR, EPHB4, KRT7, LGALS1, S100A4
Column: 1471-2407-9-235.nxml--Unnamed_0
Caption: expression programmes induced by ST and by EGF alone were dramatically different over the 7**2**  Summary of gene expression changes determined by MT-PCRGene nameCAV1CD24EGFREPHB4NLF1NLF2CD44CDH5CLDN1CTGFCYR61KRT7LGALS1S100A4

Genes (25): AKT1, C2CD4B, CAV1, CCN1, CCN2, CD24, CD44, CDH5, CLDN1, CLDN4, COL1A2, DCN, EGFR, EPHB4, KRT14, KRT18, KRT7, KRT8, LGALS1, PAX2, PAX6, S100A4, SPARC, TJP1, WT1
Column: 1471-2407-9-235-S1.xls-Sheet1-Gene_name
Caption: The amplicon sequence for genes analysed using this method is provided [see Additional file **1**]  Additional file 1Amplicon sequences for genes analysed using MT-PCR. The sequences provided represent the individual gene fragments amplified by MT-PCR  Click here for file

Paper: PMC2717979
